Paper: PMC11391051
Source: Rummagene, which extracts columns of genes from supplementary tables. Genes are given as human symbols even where the study used another organism, and not in the table's order.

Column: 41467_2024_51824_MOESM1_ESM.pdf-14-Gene_Symbol; 41467_2024_51824_MOESM1_ESM.pdf-28-Gene_Symbol; 41467_2024_51824_MOESM6_ESM.xlsx-Figure_3C_source_data-gene
Genes (15): ALDH8A1 CARD14 CCDC122 ERAP1 FLOT1 HFE HLA-B HLA-DQA1 HLA-DQB1 HLA-DQB2 MICB PSORS1C2 SGSH ZFP57 ZFP90

Column: 41467_2024_51824_MOESM1_ESM.pdf-15-Gene_Symbol; 41467_2024_51824_MOESM6_ESM.xlsx-Figure_3D_source_data-gene
Genes (10): ALDH8A1 CCDC122 CCHCR1 ERAP1 HBS1L HLA-DQB2 MICB PSORS1C2 SGSH ZFP57

Column: 41467_2024_51824_MOESM1_ESM.pdf-18-Gene_names
Genes (30): ACTR2 ANXA6 BACH2 BRD2 CCL11 CDK12 DENND1B DOCK3 ELMO1 EMSY ERAP1 HBS1L IFIH1 IFT46 IL23R LACC1 LRP5 MUC19 MUC22 NOS2 PKIG QTRT1 RNH1 RUNX3 SGF29 TRIM40 TTC33 USP34 ZFP90 ZNF365
